Paper: PMC7144553
Source: Rummagene, which extracts columns of genes from supplementary tables. Genes are given as human symbols even where the study used another organism, and not in the table's order.

Column: molecules-25-01394.nxml--Cytokines
Caption: the presence of UA: GM-CSF, IFN-γ, IL-4, IL-6, IL-9, IL-10, and decrease of RANTES (**Table 5**)  Quantification of cytokine production of splenocytes untreated and treated with UA tested at the IC50 concentration corresponding to L. amazonensis and L. infantumUntreated GroupGM-CSFIFN-γIL-4IL-6IL-9IL-10RANTES
Genes (5): CCL5 IL10 IL4 IL6 IL9
